Paper: PMC8455334 (part 3 of 3)
Gene lists read by software from the paper's tables and supplementary files (Rummagene). Names were converted to human gene symbols, whatever the organism studied; row order is not kept.

Column: 41397_2021_237_MOESM2_ESM.xlsx-Table_S4-Unnamed_10
Caption: of these were deemed to pass the stringency criteria required for predictive value (Table **S1A–E**)  Supplemental Tables
Genes (24): NFIC, VAPB, DDA1, CDK5RAP2, UBE2D4, ATG13, YWHAE, QPRT, CBL, ATF4, PARD3B, NDUFAB1, PIAS4, BAD, SLC20A1, GABARAP, EEF1G, L3MBTL4, SUV39H1, ZMIZ2, H3C14, SAP25, RNF2, JUN

Column: 41397_2021_237_MOESM2_ESM.xlsx-Table_S4-Unnamed_19
Caption: of these were deemed to pass the stringency criteria required for predictive value (Table **S1A–E**)  Supplemental Tables
Genes (76): GTF2F1, CEP57, STAP2, MLLT1, TOP3A, DLG4, REPS2, EBF3, CHUK, TRADD, LRRC4C, POT1, MDM2, NIF3L1, RABEP1, MUC20, STRN4, TFE3, GDAP1L1, FLNA, EPOR, CMYA5, ANAPC4, MOV10, GTF2E1, STAT5A, HDAC2, SMAD4, GSK3B, APP, GRIN2A, ANGPT1, TBL1X, EPC1, CEP55, SMURF2, STK11, CABLES2, FAF2, FADD, PYGO2, ANAPC7, AMPH, KAT5, LIMS3, ASNS, SMAD5, ELAVL1, CREB1, NPHP1, DERL1, LATS2, SERPINB3, DOT1L, PSMA3, H3-4, BCL10, ACTR2, EEA1, GNAQ, VAC14, RPA1, BMP2, RGS5, TRAF6, CBX2, CLMB, VPS72, NCOR2, TP53, SIAH1, EIF6, MAP3K5, TERF1, LCAT, ENKD1

Column: 41397_2021_237_MOESM2_ESM.xlsx-Table_S4-Unnamed_20
Caption: of these were deemed to pass the stringency criteria required for predictive value (Table **S1A–E**)  Supplemental Tables
Genes (38): GNAI1, PMP22, TRPV6, EIF3A, USP19, STUB1, STK26, AR, FANCG, ZNF423, GRIK2, WWOX, ZC3H3, IKBKB, BUB1B, MYC, WDR5, TERF2, SOCS2, ALDH1A1, NTNG1, NFIC, DTX3L, HDAC1, MOB1B, SPTAN1, GPS2, RIN1, FZD8, CBX4, CSF1R, JAK1, SIRT2, TBP, ENKD1, VPS37D, TGFB1, FLNB

Column: 41397_2021_237_MOESM2_ESM.xlsx-Table_S4-Unnamed_21
Caption: of these were deemed to pass the stringency criteria required for predictive value (Table **S1A–E**)  Supplemental Tables
Genes (31): RIPK1, PHC2, PPP1R13B, GRB2, PGC, PTK2, ADAM15, MAP2K6, ERG28, OGT, JAK2, EXOC4, RPS7, LRP6, MAP3K5, MOB4, BANP, USP47, ELAVL1, SRF, TMEM259, RPA3, YWHAG, CFTR, H2AZ1, ANAPC15, FBXL18, FANCL, KAT2A, TERF2IP, COPS5

Column: 41397_2021_237_MOESM2_ESM.xlsx-Table_S4-Unnamed_22
Caption: of these were deemed to pass the stringency criteria required for predictive value (Table **S1A–E**)  Supplemental Tables
Genes (31): PGBD1, WDR27, TERF2, H2BC21, CISH, POLR2J, AMOTL2, HSPD1, BCL10, E2F3, MDFI, IKBKB, CFL1, ELL2, STK25, TFE3, HDAC6, RALBP1, EED, ANAPC5, MAP2K4, BIRC2, DERL2, OPRM1, RAB4A, CREB1, BCL9, KCNA5, EFNB1, ARNT2, CALD1

Column: 41397_2021_237_MOESM2_ESM.xlsx-Table_S4-Unnamed_23
Caption: of these were deemed to pass the stringency criteria required for predictive value (Table **S1A–E**)  Supplemental Tables
Genes (32): OPRM1, SRF, BAG3, MIB1, CDC23, PDIA4, ZNF646, ATF6, ERBB4, CHUK, REPS1, HLA-A, PTK2B, ERGIC1, TCEA1, SMARCE1, APC, AURKA, WWP1, ZRANB1, C9orf40, ARRB2, CCNT1, CD80, PRKCQ, TFEC, PRKAA2, THRB, AGK, ACP1, GGA3, BCL10

Column: 41397_2021_237_MOESM2_ESM.xlsx-Table_S4-Unnamed_28
Caption: of these were deemed to pass the stringency criteria required for predictive value (Table **S1A–E**)  Supplemental Tables
Genes (52): ATXN1, PDCD10, PRKAA1, FLT1, ATG12, COPS6, DEAF1, LONP2, MARCO, MAGOH, PSAP, DCUN1D1, NEGR1, ERCC3, HSD3B7, TGFB1, FLII, MIS12, CNOT3, POLR2C, CASP8, LRP6, DRG2, NPM1, TRIM28, ANAPC4, MAP3K7, ARNT, MBD1, MC2R, MDFI, MORF4L2, SNTA1, FTCD, EED, UBC, CBFB, ELOVL3, CDC7, RNF2, CD82, PPP6C, MSN, ZNF165, CDK9, PSEN1, KIAA1549, CCDC184, INHBA, CLEC7A, MTOR, TEX11

Column: 41397_2021_237_MOESM2_ESM.xlsx-Table_S4-Unnamed_32
Caption: of these were deemed to pass the stringency criteria required for predictive value (Table **S1A–E**)  Supplemental Tables
Genes (97): AKT1, FZD8, SYNE4, DCN, RICTOR, PCGF2, RETNLB, NANOS1, TAB2, RNF2, MYC, EPC2, DAXX, STK24, NFKB1, RWDD1, ACVR2A, RPA2, EZH2, PGF, DAPP1, BRCA1, SPN, RBBP6, KLHL18, GATAD2B, APP, TENM1, CFLAR, LRRFIP1, KAT5, MBD5, FAM124A, ANAPC16, GTF2H3, HNRNPA1, AP2M1, PEX5, POLR2L, MRAP, ZNF136, RXFP2, XIAP, POLR2D, ZNF568, PHC1, PPP6R3, ADAM33, GRB14, SPSB3, ELOVL2, SCTR, GPR25, DIABLO, SNRK, RBM8A, AMOT, GPT, ATG16L1, CASP10, TAB3, SLC10A1, CELSR1, BLTP3B, VWA5B2, RUNX1, DDX1, NUMBL, CCNDBP1, RBFOX2, LARP7, APPBP2, SMAD9, KCNIP3, SCGB3A1, HMGA2, HLA-DOB, MUC20, CLN3, EBF2, NXF1, COPS4, MAGEC2, RPS9, LSAMP, COL20A1, DSN1, CEP135, MTTP, PPP1R9B, FGF12, KLHL34, UBC, SIM2, CCDC184, PPP6R2, SMG1

Column: 41397_2021_237_MOESM2_ESM.xlsx-Table_S4-Unnamed_33
Caption: of these were deemed to pass the stringency criteria required for predictive value (Table **S1A–E**)  Supplemental Tables
Genes (44): XRN1, SETDB1, ZNF207, INSL3, IFTAP, FBXO25, RTCB, PRPF40A, PRR5L, RIPK1, ATM, METAP1D, RPS9, FBXO9, ZNF423, RPA3, WWOX, MYC, ATG7, IKBKG, NEDD4, DOCK5, CBX2, APOB, MOV10, USP49, APP, PIN1, LNX1, SH2D3C, LRRFIP1, SIRT5, EIF5A2, CBFA2T2, TP63, FSTL1, ACTN1, CALCOCO2, TARBP2, CERS2, ELAVL1, PAQR5, HDAC1, PCBP2

Column: 41397_2021_237_MOESM2_ESM.xlsx-Table_S4-Unnamed_34
Caption: of these were deemed to pass the stringency criteria required for predictive value (Table **S1A–E**)  Supplemental Tables
Genes (36): CDK1, UBE2I, YAP1, RPAP2, PAWR, AR, SIAH1, ANKRD26, CUL7, CEP57L1, TNFRSF10B, MAVS, TP63, KPNA2, CDK13, SPAG9, P4HA3, PRKACA, ACTA1, POLR1B, PTPN18, SYNCRIP, PTBP1, OPCML, ATXN3, SUGT1, KRTAP10-3, ZC3H7B, EIF3C, PITHD1, FBXO9, BARD1, TECPR1, PRKDC, CEP44, FGF12

Column: 41397_2021_237_MOESM2_ESM.xlsx-Table_S4-Unnamed_35
Caption: of these were deemed to pass the stringency criteria required for predictive value (Table **S1A–E**)  Supplemental Tables
Genes (34): PRKACA, SSX2, HSP90AA1, SOCS6, WDR26, PPP2R2B, CCDC33, DAZAP2, UNC119, BRCA1, RBCK1, ELAVL1, PRKAB2, SYNCRIP, RBFOX1, ACSL3, AP2A1, TP53, ATG12, CDC37, CBX7, ZBTB35, AKAP9, CDKN2A, SRPK2, STK24, RFC2, VCPIP1, VAV2, ELOC, DNAJC7, RPS28, GTF2H2C_2, WIPI2

Column: 41397_2021_237_MOESM2_ESM.xlsx-Table_S4-Unnamed_36
Caption: of these were deemed to pass the stringency criteria required for predictive value (Table **S1A–E**)  Supplemental Tables
Genes (35): ANXA1, TSLIG3B, CCT7, TERF1, ZNF568, UACA, EPRS1, RPA1, WDR48, TLE5, HNRNPF, NOD1, RPGRIP1, SRC, TRAF1, HDGF, DNAAF10, MAGED1, DISC1, PRKCA, HSPA4, SMAD7, KRT40, SRRM2, CCDC47, ZMYND11, UBC, FAM124A, CIITA, UHRF2, SSR3, CREB1, F3, CPSF4, HDAC1

Column: 41397_2021_237_MOESM2_ESM.xlsx-Table_S4-Unnamed_45
Caption: of these were deemed to pass the stringency criteria required for predictive value (Table **S1A–E**)  Supplemental Tables
Genes (123): SMAD2, MDFI, BCL2L2, UGT1A4, ABCD3, ABCG8, KRIT1, UBE2G2, TRRAP, DVL2, TP53I3, AKAP11, CD300A, RBL1, PEMT, SKP1, SNAPC2, ELAVL1, WASL, EVI5L, FOXK1, PCGF2, ATXN1, FADD, TNKS, CFLAR, ASB6, YWHAB, WNK2, MAX, LUM, RUVBL1, ZMYND10, EPM2AIP1, NRXN1, H1-10, MLST8, BAP1, TERF2, ARNT, IFT27, PEX16, LONP2, DOLK, RTKN, FCHSD2, ETV1, GNB3, MKLN1, CEL, PRKACA, SMAD4, KASH5, EPAS1, BYSL, A2M, UBE2C, RORA, ERLEC1, DNAJC30, TRAF6, FAAP100, TIGD7, GLYCTK, EDA, MAP2K5, ACAN, RXFP2, CCND3, ZNF165, H2AC15, RPLP0, TPM1, DISC1, LCN1, LZTS2, MUC1, ERCC1, TAC4, APP, RITA1, AFF1, RACK1, KRT15, KCNJ3, MUC5AC, IL18BP, NMI, ATRX, FBXW7, CLK2, DSN1, IFT54, CPSF4, MKRN3, GNG13, TTI2, NPHP3, GHRH, RAP1B, LRRFIP1, KXD1, HDAC3, RAD51D, HLA-DOB, SORT1, TAB1, KMT2A, PHF1, GNAQ, UBC, CHEK2, ZNF747, TNNC1, MAGI1, E2F1, ATF3, PTPN1, ZC3H10, STAMBP, TF, SHC1, MAP6

Column: 41397_2021_237_MOESM2_ESM.xlsx-Table_S4-Unnamed_46
Caption: of these were deemed to pass the stringency criteria required for predictive value (Table **S1A–E**)  Supplemental Tables
Genes (65): FADD, TRAF7, GMDS, RCHY1, ELAVL1, SIM1, CYB5A, LMBR1L, NELFB, CASP10, EMP2, PRKACB, B4GALT7, CDH1, SYT13, FNDC3B, GLMN, RNF32, PATL1, CCNA2, GNAT3, XIAP, MUL1, ZSWIM7, MDM2, USHBP1, SLC27A2, RFC2, IL18, SPP1, MUC1, PHC2, PRR20A, ELL2, SYNE1, MAPK9, CDK19, SORCS1, EXOSC6, PMF1, CTBP1, LOXL2, TNFRSF10B, BID, TRIM27, UBE2O, FANCG, NCOA2, H2AC15, YWHAQ, IFT20, ERBB2, MIA3, INSL3, FBXW10, MDC1, RSF1, MNT, RBM15B, PDLIM7, TAC1, MRPL52, FKBP8, GHRHR, FYN

Column: 41397_2021_237_MOESM2_ESM.xlsx-Table_S4-Unnamed_47
Caption: of these were deemed to pass the stringency criteria required for predictive value (Table **S1A–E**)  Supplemental Tables
Genes (55): SMAD9, ATM, HSP90AA1, EP300, ACTN4, POLR2G, IMMT, RPUSD3, RNF2, MOV10, ATP4A, MAP1LC3A, FBLIM1, ATXN3, PTK2, DAB1, PSME3, KRT15, PRKAR2B, PDGFRA, CCDC8, GSK3A, RUVBL1, CBX2, FOXN3, ANKRD17, GNB1, MYC, SPTBN1, GSK3B, NAA38, RUNX1, PIK3C3, VPS37B, LIN9, TCF4, CCDC85B, TINF2, ULK1, IKZF3, MAN1B1, DPY30, SUMO1, DIAPH1, TRADD, FASTK, SUGT1, ATG5, RNF5, RBM26, XRCC6, PATL1, RPSA, SPI1, FBXW11

Column: 41397_2021_237_MOESM2_ESM.xlsx-Table_S4-Unnamed_48
Caption: of these were deemed to pass the stringency criteria required for predictive value (Table **S1A–E**)  Supplemental Tables
Genes (55): CBX3, TAF7, KRTAP4-2, ZIC2, VIPR1, DHX9, DAZAP2, TNNT2, CTBP1, RUNX1, ATF2, PPM1E, ADRB2, MYBL1, TF, BLZF1, KXD1, POLN, CBX5, PMAIP1, KRT85, MEOX2, TRIM9, TERF2, ELOB, PRKAR1A, THRA, INO80E, ZNF250, ELAVL1, H2AC16, MKRN3, WIPF2, GALNT12, CDC25A, MAPK8, IGSF5, RHOG, LMO3, KRT38, CALCOCO2, PTMS, TNFRSF1A, IQGAP1, ABHD6, DAPK1, FBXO6, DDX6, TUBGCP4, NEO1, PRKCZ, KIFC3, H2AC20, HACL2, TAB3

Column: 41397_2021_237_MOESM2_ESM.xlsx-Table_S4-Unnamed_49
Caption: of these were deemed to pass the stringency criteria required for predictive value (Table **S1A–E**)  Supplemental Tables
Genes (55): MAP2K5, DCANP1, RBL2, PRMT1, CUL2, CNN1, HACL2, TAF6, RBX1, EWSR1, HIF1A, MED22, NDUFA12, SH3BP5, FATE1, CYTH1, FASLG, DCP1A, USHBP1, GNAQ, YY1, APPBP2, NPM1, HDAC5, CBL, MAP3K13, MED6, RTRAF, SF3B2, GPATCH2L, SAXO1, CUL4B, HDAC1, MDM2, HSP90AA1, PPP1CC, BRCA1, LPP, SAP18, MAPK14, DIS3, LATS2, AKAP9, MAG, CCM2, NAV2, PPP2R3B, IKBKG, RPRD1B, RABGGTB, PRKCI, BLM, NSD1, AIMP2, DRD2

Column: 41397_2021_237_MOESM2_ESM.xlsx-Table_S4-Unnamed_54
Caption: of these were deemed to pass the stringency criteria required for predictive value (Table **S1A–E**)  Supplemental Tables
Genes (51): CDK4, SMURF1, RAMP1, LYN, TNFRSF13B, ATXN1L, SPI1, CBX6, LCP2, GRB2, ITGB3, IGBP1, MAPK8IP2, CASP8, NME1, RASSF1, FIBP, CETN3, RAB5A, KCNG3, JKAMP, C3, SNAP23, CREBBP, PDGFA, NIF3L1, RRAGC, PDCD1, FAM107A, KMT2C, CCR5, STMN1, XIAP, CNOT1, MEIS1, TNNI3, F13B, GNB5, GRB10, CDK9, SUGT1, MRE11, CDC42, RBX1, GNAQ, ESR1, YWHAZ, UBC, SUMO3, TGFBR1, CDK2

Column: 41397_2021_237_MOESM2_ESM.xlsx-Table_S4-Unnamed_58
Caption: of these were deemed to pass the stringency criteria required for predictive value (Table **S1A–E**)  Supplemental Tables
Genes (98): BLNK, RTL9, MBP, APP, PKD2, RRAGB, TGFBR2, BRCA1, ZDHHC17, SGSM1, RGS11, TGFB1I1, NCOA2, CSE1L, RABGEF1, FMNL2, MAPK13, RB1, GRAP2, GFRA3, LIPC, MC4R, ADAM10, ANXA7, NBN, PALM2AKAP2, ST6GALNAC6, DES, CALCRL, CFH, F13A1, NLRP2, KMT2A, STK3, GFI1B, THBS1, SKP1, GP1BA, BAIAP2, MID2, LMNA, KCNB1, DNM1, SESTD1, LATS2, THRA, FAF1, CCL5, STX11, CCND3, GRIP1, CIRBP, AR, NOS1, CLEC2L, PBX1, RELA, SUV39H2, PTGDR2, AFF1, GIGYF1, CD274, NEDD4L, NCK1, RABEP1, DDIT3, GP6, SUMO2, CNTN1, SRC, KDM8, GATA2, CUL1, ZBTB16, NANOS1, TNFSF10, CASP7, FHIP2B, ZSCAN1, KIAA1549, SMAD5, ITGB5, FYN, MID1, TBXA2R, CREB1, NCOA6, KRTAP10-3, NRP1, MTUS2, NME4, BIRC6, CCDC136, CCNA2, PRKCA, TNFSF13B, SGTA, TNNC1

Column: 41397_2021_237_MOESM2_ESM.xlsx-Table_S4-Unnamed_59
Caption: of these were deemed to pass the stringency criteria required for predictive value (Table **S1A–E**)  Supplemental Tables
Genes (49): TK1, GSS, CRYAB, CST1, SNAP25, NCOA7, HTRA2, RXRA, H1-1, TRAF4, GP6, MDFI, APP, RNF126, CALM1, LTBP1, IKZF3, GNA11, AFF4, SMAD3, YWHAG, RBPMS, PCYT2, SYNC, ATM, EDC4, ANKRD55, GGA3, ARTN, SCN1B, CDK5, CABIN1, LMNA, RASSF2, PDE4DIP, ITGB5, TNNC2, PLG, NEDD8, NCOA2, TRAF2, GP1BB, ATRNL1, ELAVL1, HSP90AA1, TICRR, TSPAN33, NAA38, SMARCD3

Column: 41397_2021_237_MOESM2_ESM.xlsx-Table_S4-Unnamed_60
Caption: of these were deemed to pass the stringency criteria required for predictive value (Table **S1A–E**)  Supplemental Tables
Genes (40): UBD, GP1BB, CASP3, TERF2, RANBP2, MCM10, ADAMTSL4, PPP2CA, CALM1, FN1, YWHAB, CALM3, SLC2A5, HSP90AA1, SMAD7, MYLK3, BIRC3, NCF1, COL5A1, HECW2, HOXA1, MAP3K20, PDE4D, BMI1, CFH, LTBP1, FHL1, NCOA1, LAMTOR1, CLYBL, MTURN, LATS2, ATF2, CDKN1B, RPA1, YWHAG, ELL2, GNB1, MID2, RBM15B

Column: 41397_2021_237_MOESM2_ESM.xlsx-Table_S4-Unnamed_61
Caption: of these were deemed to pass the stringency criteria required for predictive value (Table **S1A–E**)  Supplemental Tables
Genes (39): SMAD4, ALB, RXRA, BRD4, PSME3, PDGFB, BTRC, TRIP6, CKB, MYOD1, SMAD3, NRIP1, TCF4, PAXIP1, ACVR1, GNB4, MEIS1, ITSN1, OAS2, CDK11B, EEA1, CNN1, STAT1, WWOX, STRAP, LYN, EFEMP2, SH3BP5, CNTROB, PTK2B, CASP8, MDM2, PTK2, KRT40, RASSF4, TNFAIP3, UBE2E2, VAPA, CALM1

Column: 41397_2021_237_MOESM2_ESM.xlsx-Table_S4-Unnamed_62
Caption: of these were deemed to pass the stringency criteria required for predictive value (Table **S1A–E**)  Supplemental Tables
Genes (39): ESS2, RAB4A, ITGB3BP, PLSCR1, SIN3B, ESR2, COL4A1, GRB2, KCNMA1, VAPA, ASH2L, CNTROB, GOLGA2, UBE2E3, MARK2, LIMS1, LDLR, SRC, RB1, ATR, CDKN1A, SMAD9, FHIP2B, CDK1, FMNL2, WWP1, TGFB1I1, RINT1, SUMO1, SQSTM1, RPA1, RPS6KA5, KHDRBS1, MOV10, MARCKS, MAP3K20, CAND1, RBM48, GOPC

Column: 41397_2021_237_MOESM2_ESM.xlsx-Table_S4-Unnamed_67
Caption: of these were deemed to pass the stringency criteria required for predictive value (Table **S1A–E**)  Supplemental Tables
Genes (44): APPBP2, PTPN4, MC2R, IL6R, CDKN1A, SCGB3A1, NRXN1, AGT, LMO3, TRIM21, IGFBP3, SRPK2, CDK9, CDK4, SMYD3, MOV10, MET, WWOX, FLNA, GNAQ, XIAP, PSMC5, CTNNB1, GMPPA, UBC, YAP1, BLOC1S5, GRB2, MORN4, KLHL12, PRKAR1A, TNNC1, GLI3, EXOSC8, ATP2A1, SMARCA4, SERPINA5, TEK, UTP14A, CLU, CTBP1, EPN1, SEC16B, KCNJ11

Column: 41397_2021_237_MOESM2_ESM.xlsx-Table_S4-Unnamed_71
Caption: of these were deemed to pass the stringency criteria required for predictive value (Table **S1A–E**)  Supplemental Tables
Genes (85): CXCL10, PMF1, PLN, ARID1B, CTNNA3, IL6, MTMR9, NEFL, CYP39A1, EID3, MRAP, TYROBP, CDK1, UBE3A, EHMT2, BIN1, PPP1R3A, SLC22A12, RORA, SOFU1, VCP, ABCC8, OBSL1, MARCO, COL23A1, CDKN1A, OTOF, FOXP4, REPS2, CASR, POT1, HOXD1, ARHGEF12, AKAP4, ADAM12, MRPS10, NLGN1, ITSN1, TNNI3, BLOC1S6, TBXA2R, STK3, CES1, SERTAD1, SORBS2, APLP1, FOXP2, IKBKE, LATS1, SAMD3, MACC1, GRID2, EFNB3, ACR, SIAH1, AFF4, GMPPB, MDK, TEX11, SOS1, NYAP2, C8B, KASH5, PPIL2, CCK, KDM1A, SEC13, MYO7A, EZH2, UBC, SMARCA2, ANGPT2, ADAMTSL4, ATF6B, HGF, SNX20, CIBAR1, ALAS1, ZIC3, EXOC8, JUP, ACE2, DSC3, SETDB1, TP53

Column: 41397_2021_237_MOESM2_ESM.xlsx-Table_S4-Unnamed_72
Caption: of these were deemed to pass the stringency criteria required for predictive value (Table **S1A–E**)  Supplemental Tables
Genes (43): MPHOSPH8, ITCH, RHBDL2, RPL13A, FBXO25, ELL2, MTMR7, SDCBP, STK39, BIN1, CSNK1E, FASLG, CAMK1, CXCR3, GATAD2B, HAUS2, TFIP11, CSNK2B, SERTAD1, PDZK1, SUMO3, AJAP1, RORA, UBQLN4, WASHC3, CDH1, MEOX2, DAPK3, SMARCE1, CRK, ZBTB48, NKAPL, RBCK1, GUSB, TFAP2A, DVL3, UCHL5, PRKCB, CCKAR, HOXC9, GFAP, PTGIR, NCR2

Column: 41397_2021_237_MOESM2_ESM.xlsx-Table_S4-Unnamed_73
Caption: of these were deemed to pass the stringency criteria required for predictive value (Table **S1A–E**)  Supplemental Tables
Genes (30): NRDC, PHB1, TREX1, MAP2, COLGALT1, LMO3, PPP1R3A, AKT2, HRNR, ESS2, EXOC5, FBXO25, TRAF2, HSPB1, FAM9B, RIBC2, NCK1, GRB2, LDLRAD1, PRKCA, ANXA7, CDH1, PHGDH, ARID1A, EPS8, SNAPIN, NDN, CCNC, JADE1, LRP1

Column: 41397_2021_237_MOESM2_ESM.xlsx-Table_S4-Unnamed_74
Caption: of these were deemed to pass the stringency criteria required for predictive value (Table **S1A–E**)  Supplemental Tables
Genes (30): PHGDH, JADE1, MOB1B, PPP1R18, CCBE1, COPB1, FAM124A, FN1, APLP1, PSMA7, ARMC8, IQGAP3, GOLGA2, NEFL, TMPRSS4, EIF3I, HAP1, KHDRBS1, NKAPL, EID2, PLEKHF2, CUL7, REPS2, PCDH17, DIO2, CSNK1E, NEUROD1, TRIM25, PAWR, DLGAP4

Column: 41397_2021_237_MOESM2_ESM.xlsx-Table_S4-Unnamed_75
Caption: of these were deemed to pass the stringency criteria required for predictive value (Table **S1A–E**)  Supplemental Tables
Genes (30): GATAD2B, BTK, HDAC7, SPP1, BRCA1, MGMT, MVP, SMN2, SUMO1, EIF3F, LRIF1, GNA11, TADA3, S100A16, ENC1, KDM5B, CUL2, DSC1, NID2, MAGEA1, CLIC6, CRYZL1, YWHAE, DSC3, DAG1, MAD1L1, CDK1, VIM, HDDC3, UBC

Column: 41397_2021_237_MOESM2_ESM.xlsx-Table_S4-Unnamed_80
Caption: of these were deemed to pass the stringency criteria required for predictive value (Table **S1A–E**)  Supplemental Tables
Genes (51): CNTN1, UBE2L6, PRMT6, TNKS2, EXOSC7, IRAK1, CASP9, CXCL8, PITX1, HOXA1, CUL5, TERF2IP, GORAB, SMAD3, APBB1, EPOR, YWHAG, RICTOR, FANCA, MAP3K7, DEAF1, PEX19, SNTA1, MSN, MGRN1, BRIP1, USHBP1, RAD51, TRIM63, TANGO2, MPP3, KAT8, GNAQ, FAS, RAB27A, UBC, UBE2D2, MYOZ2, CXCL5, RAD18, RNF2, MYC, EFNB2, HDAC1, GRB2, IL5RA, AK5, BCAR1, NSD1, VEGFA, PEX5

Column: 41397_2021_237_MOESM2_ESM.xlsx-Table_S4-Unnamed_84
Caption: of these were deemed to pass the stringency criteria required for predictive value (Table **S1A–E**)  Supplemental Tables
Genes (97): TERF2, RNF20, NR6A1, HTT, IKZF3, IL1R2, EPHA3, EDC4, IL5, IRF9, MLH1, SYTL3, PAOX, FAM107A, PELI1, PAN2, SMAD7, ABI3, KDM2B, TRAF6, ATXN1, EXOSC6, CISH, SLC1A7, VEGFB, FLNB, PNLIPRP2, SOCS2, CCDC92, IRGQ, PRR5L, PEX14, PTPRB, UBE2A, BRCA1, FAM171B, TRAF2, MRAP, KRT38, TNNC1, ZFP36, NLRP1, RMDN3, MEP1A, KPTN, CNOT4, RECQL4, SRPK1, PTPRA, CRKL, FASLG, GHR, HLA-B, ITSN2, CUL3, SPN, TAB1, PSMD6, FTCD, LGALS13, DACT1, SUMO1, KIF9, SP1, NKG7, SP3, NPHP1, UBE2V1, INTS15, DRICH1, UPF2, NRL, BRCA2, TBXA2R, CHST4, UBE2D1, ECPAS, PPP1R9B, MAX, NRP1, TNNI2, TRRAP, YWHAQ, MMP9, FANCB, CPEB4, BARD1, PEX11B, MSL1, EVL, CCL5, RNF144B, UBC, PRKCA, RTN4R, ELOB, SHMT2

Column: 41397_2021_237_MOESM2_ESM.xlsx-Table_S4-Unnamed_85
Caption: of these were deemed to pass the stringency criteria required for predictive value (Table **S1A–E**)  Supplemental Tables
Genes (45): IKZF1, DCPS, INVS, STING1, CTBP2, PTPN9, BAX, PITX1, TNFRSF6B, BAG3, GNRH1, ITFG2, OMG, ACOX3, XRN1, CDKN2A, APIP, STARD10, MAPK14, LRPAP1, HSPA5, FIZ1, SMURF2, ELOB, DACH2, LANCL2, BARD1, COIL, SOX2, MXD4, PEX14, DIO2, HES1, SRSF7, EZR, UBE2D1, NDST1, KDM5C, PGF, LZTS2, PSMD6, SDC4, HDAC2, IL1RN, PSMA7

Column: 41397_2021_237_MOESM2_ESM.xlsx-Table_S4-Unnamed_86
Caption: of these were deemed to pass the stringency criteria required for predictive value (Table **S1A–E**)  Supplemental Tables
Genes (37): SPTAN1, BANF1, PHACTR4, DNM1L, CSNK2A2, EZH2, SRC, CCNC, IGF1R, FOXO1, KRT40, GNB1, TAB3, EXOSC6, USP2, HSPA8, UBE2D4, APOB, BMX, TRIP13, FLNA, PTPN2, RNF40, HECW2, FANCD2, TLE2, MAP2K7, KCTD20, STARD10, CIAO2B, CHD4, TJP2, ELAVL1, PSMD6, SRSF3, TRIP6, EPOR

Column: 41397_2021_237_MOESM2_ESM.xlsx-Table_S4-Unnamed_87
Caption: of these were deemed to pass the stringency criteria required for predictive value (Table **S1A–E**)  Supplemental Tables
Genes (36): LCK, JAKMIP2, CAPN2, G3BP1, UBR3, TERF1, TADA2A, CCDC8, IRS2, UBE2D1, PSME3, PTPRB, SIVA1, TP63, HOXC4, FANCG, FANCE, PDHA2, DACT1, TBC1D19, NOTCH1, SMAD3, FYN, SRC, MMS19, AGPS, LZTR1, C1QBP, CXCR2, UBQLN4, USP21, EP400, UBE2N, CDK9, EZR, HTT

Column: 41397_2021_237_MOESM2_ESM.xlsx-Table_S4-Unnamed_88
Caption: of these were deemed to pass the stringency criteria required for predictive value (Table **S1A–E**)  Supplemental Tables
Genes (33): FHL1, HEY2, PCGF6, SRPK2, MAP4K4, PEX13, PFN2, IKZF1, FASLG, UBE2D3, TUBB2A, RPA1, BAIAP2, BMX, TRIM27, IRS2, PKN1, KCTD20, CUL2, CRK, TP53BP1, CEBPD, IL5, GRB2, KRTAP10-9, UBE2Z, EFEMP2, TUFM, SRSF7, NUP62, BCOR, XRCC6, TGFBR1

Column: 41397_2021_237_MOESM2_ESM.xlsx-Table_S4-Unnamed_98
Caption: of these were deemed to pass the stringency criteria required for predictive value (Table **S1A–E**)  Supplemental Tables
Genes (72): PGR, RAB3A, RANGAP1, NOTCH1, MYOG, IQCB1, ISG20L2, MTA2, XK, ACY3, PRKCE, GAB1, UBC, RTN4IP1, ADRA2C, GHRH, CAV3, RAB3IP, ESR1, IL1R1, CABLES1, LONRF1, FYN, ANGPT2, TOM1, SH3KBP1, CCNC, MAGEA11, RB1, USP12, GRAP2, CREB1, RPUSD2, NSD1, EP300, RBBP4, PPP4R4, PIAS2, LHX9, GRIK2, NOX1, TSPAN12, CALM1, GTF2A1, PHLPP1, LRRK2, TMC5, ACD, DYNC1I1, RBX1, TXNDC9, GNAO1, CDC34, NR5A2, SEL1L, CRHR1, TFDP1, YIPF6, ARHGEF4, TINF2, ANXA7, ERLEC1, CSHL1, ITGB1BP2, KAT2B, SNRNP200, CRX, IL18BP, RHOA, SDCBP, TCF4, FBXW7

Column: 41397_2021_237_MOESM2_ESM.xlsx-Table_S4-Unnamed_99
Caption: of these were deemed to pass the stringency criteria required for predictive value (Table **S1A–E**)  Supplemental Tables
Genes (35): CDC5L, YME1L1, DLG3, KDM6A, TP53, CDKN1A, SRPK1, DRD4, NUMBL, TFCP2, YIPF2, MYOG, UBE2D1, PRKCE, SRC, ETFA, CALCOCO2, LMNA, PRKCI, PPP4C, MOV10, ZNF521, IL18, EML1, TERF2IP, SFN, LNX1, IL1B, FASLG, NOXA1, MBP, FAF2, SRSF1, ELAVL1, GHRHR

Column: 41397_2021_237_MOESM2_ESM.xlsx-Table_S4-Unnamed_100
Caption: of these were deemed to pass the stringency criteria required for predictive value (Table **S1A–E**)  Supplemental Tables
Genes (30): TICAM2, NR5A2, RNF2, GTF3C3, DNAJA4, UBE2J1, PRMT5, RARA, KHDRBS1, SFN, NOS3, LZTFL1, PLCG1, UBE2I, WDR26, PTK2B, CDC5L, TRIM25, DENND2C, CDK13, WDR82, FUS, CREB1, COPS5, PLEKHF2, CRX, KDM5B, ATG12, RCC1, YPEL2

Column: 41397_2021_237_MOESM2_ESM.xlsx-Table_S4-Unnamed_101
Caption: of these were deemed to pass the stringency criteria required for predictive value (Table **S1A–E**)  Supplemental Tables
Genes (31): CALCOCO1, APP, PGAP2, SELENOT, MET, BAG3, PGR, NCOA3, KLF5, NUDT21, NTAQ1, HERPUD1, H3C14, CDC37, SUPT3H, USP46, SUMO3, FSD1L, GRB2, PDCD10, CDK2, MLH1, CGN, NXF1, RPS15A, FOXRED2, BRCA1, RPS6KA5, SIRT1, GORASP2, UBE2D3

Column: 41397_2021_237_MOESM2_ESM.xlsx-Table_S4-Unnamed_102
Caption: of these were deemed to pass the stringency criteria required for predictive value (Table **S1A–E**)  Supplemental Tables
Genes (32): KAT2A, KRT40, NCOA1, ATXN3, PIK3R1, SEC23B, PAXIP1, WAS, FN1, ITGB1, MATR3, ZNF593, ERBB3, CDK2, PACRGL, GORASP2, UCHL1, SEC14L4, MBD3, DNA2, FBXO30, NAGK, NIBAN2, SNRNP200, HES6, NEDD4L, HDAC9, E2F1, YWHAQ, H2BC21, CDC20, RPS15A

Column: 41397_2021_237_MOESM2_ESM.xlsx-Table_S4-Unnamed_107
Caption: of these were deemed to pass the stringency criteria required for predictive value (Table **S1A–E**)  Supplemental Tables
Genes (57): DRD3, TRADD, PPP1R9B, SH2D1A, H3-4, SYNM, ELAVL1, CDK5, PRELP, CXCL9, BRCA2, XIAP, TRIP13, PSAP, MAL2, NR0B1, IQCN, DCC, PTGDR, IKBKG, OBSL1, NOTCH1, RIBC2, SVBP, LAMTOR2, TRAF6, TYRO3, DDIT3, CD274, SAT1, PAPPA, YAP1, TFEC, PLCG1, ZSCAN16, FSD2, AGT, PPARGC1A, CYP2E1, RAB27A, BMI1, JAK2, CDK8, MRPL58, VCP, WASHC3, TM9SF1, RAF1, MDM2, HSPA1A, TLR4, ING5, FLII, CNOT1, YWHAB, HOXA1, RAD18

Column: 41397_2021_237_MOESM2_ESM.xlsx-Table_S4-Unnamed_111
Caption: of these were deemed to pass the stringency criteria required for predictive value (Table **S1A–E**)  Supplemental Tables
Genes (112): AGXT2, YWHAG, KXD1, MPIG6B, TNFRSF25, SARS2, RNF17, ZNF169, TAF3, RHBG, PRG2, POLQ, CXCR3, CDC73, RFC2, PDCD1, PHTF1, CDK5R1, SEZ6, CCDC148, FSD2, JADE2, NANOS1, LRRFIP1, IL16, USP1, MED29, JUN, WDR48, PI4KB, PACSIN1, CES3, BCAN, MCM6, SIGIRR, ENO1, LAMTOR3, MED6, DCAF8, VEGFA, MCPH1, REN, MED14, SLAMF1, KRTAP10-8, CRK, MAP3K7, DDX28, NAA38, SYNPO2, SYTL1, ZBTB5, L3MBTL1, EDF1, USF3, UBC, LY96, CAMK2B, KLK4, ANXA7, ILF2, HSBP1, HRAS, TPM1, SLC25A38, LATS2, SYNJ1, ANKRD13C, SEMA4G, PPP1R13B, CALML3, IKBKB, UBE2D1, UBE2V1, GAD2, HTRA2, SMARCA4, HGS, MAML3, UBA1, ZNRD2, ADRA2C, VASH1, LATS1, DDB1, ATR, DAP3, DBP, KRT40, PHC3, NSD2, NR5A1, SH2B1, BRCA1, BCAR1, N4BP2L2, PCGF2, UBE2B, NTN1, RASA1, PRKCE, CBX7, CELSR1, ASB10, HNF4A, ATF3, TCF7L2, ZZZ3, CPVL, P2RX7, KBTBD7, NINL

Column: 41397_2021_237_MOESM2_ESM.xlsx-Table_S4-Unnamed_112
Caption: of these were deemed to pass the stringency criteria required for predictive value (Table **S1A–E**)  Supplemental Tables
Genes (52): ATP6V1A, SSBP1, KEAP1, ZNF496, MAPK1, ATXN1, PTPRC, NFYC, COPS5, MAPT, SUV39H1, RPA3, BMPR2, RPL38, NIPBL, CMTM5, MAP4K1, ITSN1, SFN, CEP43, IRAK4, NTRK2, SUPT20H, CDC45, B3GNT5, RAI1, MED25, ECT2, ZNRD2, FAM161A, UBE2V1, MED4, CHDH, FLT1, MOB1B, PUF60, MAPK4, HOXB9, PSMD2, ALYREF, CDC40, BIRC2, LIMS1, PSG1, AP2S1, UBE2U, FOXO1, ATM, KCNN4, MAML1, PIK3CA, IPO13

Column: 41397_2021_237_MOESM2_ESM.xlsx-Table_S4-Unnamed_113
Caption: of these were deemed to pass the stringency criteria required for predictive value (Table **S1A–E**)  Supplemental Tables
Genes (46): BLTP3B, RAB37, TAF6, CDC40, RPH3AL, RPA2, SH3GL1, LIG4, THOC2, SMAD4, KRTAP10-3, TNFRSF1A, UBC, RAB5C, ZBTB1, NBN, VAV3, MAML3, AP2M1, PRRG4, POLH, SREBF1, RPS19, MYD88, MED1, POMP, LMO3, PRPF4, CTNNB1, TSPAN2, C11orf65, H3-4, ZHX2, BIRC2, TCIRG1, DDB2, MCM4, TLE5, SOS2, ALB, CDK5RAP1, HSPB1, SMARCC2, BEGAIN, STAB2, MAP1LC3A

Column: 41397_2021_237_MOESM2_ESM.xlsx-Table_S4-Unnamed_114
Caption: of these were deemed to pass the stringency criteria required for predictive value (Table **S1A–E**)  Supplemental Tables
Genes (44): CDC25B, CDK9, SOX2, SP1, SPG7, SNAP25, SIVA1, MAP1LC3A, NOP56, KEAP1, RPA1, BIN1, PIK3R1, TMEM43, HECW2, HDAC2, BIRC3, STK3, NR5A1, PSG2, LYVE1, ARL1, RPLP0, MED28, CSPG5, MIEF2, SNRPA, RAB14, RAI1, KMT5A, PIK3R3, TRIM32, IKZF3, FUS, NPM1, NCAPH2, SNX17, MDC1, VAV3, ENO1, TRAF2, JUN, PTPN6, MZF1

Column: 41397_2021_237_MOESM2_ESM.xlsx-Table_S4-Unnamed_115
Caption: of these were deemed to pass the stringency criteria required for predictive value (Table **S1A–E**)  Supplemental Tables
Genes (44): MED30, BARD1, LRRFIP1, RPL9, KXD1, CAMK2A, NDUFB7, DSTN, PAN2, RTRAF, AURKA, CRK, CSN2, TLR9, GRB2, PDE6D, TAF1, SMG9, DDX17, H1-4, VTN, DARS1, NEDD8, GLI1, CCHCR1, ATG16L1, SHC3, KCND2, ADCK2, RETREG3, EDF1, NAPRT, BIRC3, SDCBP, PHF11, SMARCE1, RPS10, RAD21, SMAD4, DES, SPTBN2, PPP2R1B, RPS19, LETM1

Column: 41397_2021_237_MOESM2_ESM.xlsx-Table_S4-Unnamed_124
Caption: of these were deemed to pass the stringency criteria required for predictive value (Table **S1A–E**)  Supplemental Tables
Genes (64): ATG16L1, C1S, ARHGEF11, SMARCA2, LATS2, PPP2CA, ARRB2, PIK3CA, NSL1, SNAPC4, COL2A1, BHMT, TNN, APP, ATRX, SMC3, SNAI1, XRCC2, ST3GAL3, SOCS1, CHGB, HOMER3, KANSL1, RYR1, GAD1, TMEM79, PDIA2, TXLNB, YAE1, STAT3, CCL20, CALM1, ZIC1, SH3RF2, CD79A, HRAS, BICD1, EXOC3, MEOX2, CDC50B, SMARCD1, WAPL, ITGB3, VAV1, PRPF19, HTR2B, XPO1, GOLGA2, TAC4, EPHA2, ESR1, HLA-DOB, UBC, DEUP1, HDAC9, BUB1, ERVV-1, BANK1, MC4R, GATA1, H3-3A, DNASE1, STRADA, CD72

Column: 41397_2021_237_MOESM2_ESM.xlsx-Table_S4-Unnamed_125
Caption: of these were deemed to pass the stringency criteria required for predictive value (Table **S1A–E**)  Supplemental Tables
Genes (32): NUP62, SUMO2, BLNK, CRMP1, DUSP4, ACTA1, ARID1A, HSP90AA1, RAD51, AURKA, MGLL, ATRNL1, MPL, VCAM1, TAF10, GRB2, SUGT1, TNMD, TJP2, CALM1, SYK, SMAD9, PRKCG, TAC1, APOC4, CCDC17, SUMO3, MBIP, ATP8B1, CCR6, BUB3, CDC42

Column: 41397_2021_237_MOESM2_ESM.xlsx-Table_S4-Unnamed_126
Caption: of these were deemed to pass the stringency criteria required for predictive value (Table **S1A–E**)  Supplemental Tables
Genes (24): GAPDH, HAUS3, KNL1, RNF2, UBC, KRT15, PPP2R2C, SIN3A, FN1, ADAM17, STK3, ESR1, ALB, CBX5, TBP, KHDC4, IRS1, APP, BHLHE40, HAUS5, LCK, RPL37A, GSK3A, CD79A

Column: 41397_2021_237_MOESM2_ESM.xlsx-Table_S4-Unnamed_127
Caption: of these were deemed to pass the stringency criteria required for predictive value (Table **S1A–E**)  Supplemental Tables
Genes (22): CD79A, DDX6, GSK3B, POLR2A, TRIM27, CBY2, PSMD10, TMEM230, CTNNB1, PIK3R2, MAD2L1, TUBA4B, PIK3CA, KRTAP23-1, H3C14, TERF2, CCDC8, GHR, PPARG, ZNF579, TRPV4, NPAT

Column: 41397_2021_237_MOESM2_ESM.xlsx-Table_S4-Unnamed_128
Caption: of these were deemed to pass the stringency criteria required for predictive value (Table **S1A–E**)  Supplemental Tables
Genes (24): SIN3A, LURAP1, CBX3, CRK, CIAO1, PPP2R2C, ELF3, CUL3, LZTS2, EGFR, ELAVL1, UBC, VAV2, TERF2, ERG, CALCOCO2, CCDC9B, OBSL1, NPAT, CEBPB, DAPK1, LATS1, RPL37A, CREM

Column: 41397_2021_237_MOESM2_ESM.xlsx-Table_S7-Unnamed_5
Caption: of these were deemed to pass the stringency criteria required for predictive value (Table **S1A–E**)  Supplemental Tables
Genes (71): WWOX, HECW2, CDK9, SUMO2, AR, CISH, PPP2CA, LATS2, SUMO3, EGFR, CTNNB1, ATF3, SOCS2, FAM124A, ESR1, ECT2, ITSN1, PRKCA, CREB1, MDM2, CUL2, WDR26, TRAF2, ADAM15, CDK13, XIAP, TPM1, CDC73, FANCA, PSEN1, RYBP, MDC1, GATAD2B, SMARCA4, ADRB2, EPOR, ATG12, THBS1, PDCD10, TGFB1, NCOA1, SMAD4, SOX2, MTUS2, ATXN3, TRADD, ELAVL1, TERF2, TNNI3, BRCA1, HDAC6, JUN, GRB2, FANCL, IKZF3, PCGF2, FN1, HIF1A, VCP, CDC5L, LYN, STK3, FYN, NPHP1, LRRFIP1, ITGB3, SRPK2, SMAD3, PRKCB, KXD1, MED6
